Paper: PMC6706929
Gene lists read by software from the paper's tables and supplementary files (Rummagene). Names were converted to human gene symbols, whatever the organism studied; row order is not kept.

Column: 13148_2019_714_MOESM1_ESM.docx-1-Gene
Caption: 7 or 6 cell types (neutrophils and eosinophils combined as granulocytes). See Additional file **1**  Supplementary text. Figure S1. QC plot of methylated to unmethylated median intensities for discovery and replication data sets. Figure S2. Plot of chrX vs chrY median intensities to identify gender mismatches for discovery and replication data sets. Figure S3. QQ plots of p values (three phenotype comparisons) from models with seven cell types (top) and six cell types (bottom) prior and post bacon adjustment. Figure S4. QQ plots of p values (severity analysis) from models with seven cell types (top) and six cell types (bottom) prior and post bacon adjustment. Figure S5. Box plots for top 27 CpGs significant in ADEH+ vs controls analysis. Figure S6. Scatter plots of top 27 CpGs significant in eosinophil-methylation analysis showing eosinophil levels against methylation values. Table S1. Clinical Characteristics table for all samples in discovery and replication data sets. Table S10. References to support the selection of genes for our gene-based analysis. (DOCX 4040 kb)
Genes (7): IL13, LCE1B, TSLP, FLG, IL4, RPTN, IFNA1

Column: 13148_2019_714_MOESM3_ESM.xlsx-SuppTableS4_DMPs_Six_Cell_Types-Unnamed_3
Caption: work investigating methylation patterns in blood in atopy-related disease (e.g., asthma, Arathimos et al. [**3**)  Table S4. DMPs significant from ADEH− vs controls and/or ADEH+ vs controls analysis at an FDR threshold of 0.05 from model adjusting for six cell types. (XLSX 91 kb)
Genes (186): MAML2, MYO10, MND1, SLC8B1, PLGRKT, IRGC, MIPEP, ADCY9, DPPA3, PHLDB1, ZFPM1, MCM2, CLK3, CYP1A1, ASCC1, IBA57, FER, NHLRC4, CFAP45, OSBPL6, RAB11FIP4, IL33R, NCK1, MACROD1, KSR1, NGFR, FAM20B, TMOD3, S100A6, GDF5, DICER1, EVL, ZNRF2, SMPD3, TRIB1, TOMM34, SEC16B, AK2, HS6ST1, EHBP1L1, ZNF48, SERPINF1, CEL, LPCAT3, DENND3, MED27, BAHCC1, GCNT2, IL19, NCAM2, NOLC1, UTP4, RNF122, ZBTB7B, KIAA1549L, TNN, SUSD6, MAB21L3, KAT6B, ARID3A, RGCC, MFSD6, ZNRF1, EFCAB14, DENND5A, AREL1, DLC1, IFRD1, DEDD2, HDAC4, MCU, PARD3, PTGDR2, RIN3, FADD, SOCS2, DAPK2, RPS6KA2, MRPL45, LPCAT2, B4GALT5, FUCA1, LMAN2, LRPAP1, SAMD11, GPR68, PARP16, FOXK1, HCLS1, DAP, ATL3, OCSTAMP, RNASE7, ARHGEF28, BATF2, CLC, PIGL, DGAT1, PIM3, ZZEF1, TFR2, SIGLEC8, NPL, VKORC1L1, RHOBTB2, F2R, DNAH17, C11orf42, MAN1C1, CCDC127, METRNL, C6orf132, TLDC2, CCDC126, ATPAF2, GID4, ASAP1, PHGR1, B4GALT7, SIK2, SLC7A1, AGXT, SAFB2, HK2, FAM53B, SLC38A12, PIK3CB, SSH2, STIM1, SYNJ2, EPX, ZNF862, TTC7B, FTL, CEBPE, TMEM131, UBE2QL1, PRKCH, STX3, PRG3, SNX29, NISCH, LZTR1, RBL2, NR0B2, DFFB, SLC17A4, CAMSAP1, RB1, MAFK, KIF26A, HEG1, TBC1D16, PRG2, HAL, TRERF1, DOCK1, FAM135B, NOTCH1, MDN1, LRRK1, TTC7A, MIDN, CRYL1, PHF13, REXO2, NTAN1, HEXA, SLC25A33, AQP1, PATJ, SLC39A4, TFF1, LPCAT4, EPS15, MORN1, POU2F1, KIF13B, NINJ1, ALCAM, NDUFA11, COL4A2, LGR5, TIGD2, RNF217, GPR176

Column: 13148_2019_714_MOESM2_ESM.xlsx-SuppTableS2_Gene-based_groups-Unnamed_3
Caption: Two CpGs, one in IL4 (cg**2**)  Table S2 and S3. DMPs significant from gene-based analysis for both phenotype groups and severity scores. (XLSX 31 kb)
Genes (18): TSLP, IFNA7, IFNA14, RPTN, IFNA8, IFNK, IFNA13, IFNG, IL4, IFNAR2, FLG, IFNGR2, IL13, IL4R, IFNA4, LCE1B, IFNGR1, IFNAR1

Column: 13148_2019_714_MOESM4_ESM.xlsx-SuppTableS5_IgE-Unnamed_3
Caption: The strongest associations were observed for eosinophil counts with **4**  Tables S5–S8. DMPs significant from severity analysis to follow up on results in Additional file 3: Table S4. (XLSX 120 kb)
Genes (129): AGXT, PRG2, UBE2QL1, RHOBTB2, SIGLEC8, EHBP1L1, GPR68, TMOD3, ZNF48, PRKCH, SLC39A4, PTGDR2, LRRK1, GPR176, RBL2, C6orf132, MED27, TTC7A, ZNF862, SYNJ2, REXO2, ZFPM1, HEG1, NISCH, NHLRC4, SNX29, ASCC1, MIDN, SEC16B, HEXA, MAFK, PLGRKT, NCK1, AREL1, NR0B2, LPCAT2, F2R, MND1, TRERF1, TMEM131, PIM3, FUCA1, B4GALT7, GID4, TLDC2, KSR1, EPS15, DAP, NOLC1, DPPA3, GDF5, MAML2, PHGR1, IBA57, GCNT2, SLC8B1, CCDC126, BATF2, NGFR, LMAN2, HAL, FER, EPX, SUSD6, TOMM34, TNN, UTP4, TFF1, RIN3, CAMSAP1, SIK2, KAT6B, CLK3, NCAM2, MFSD6, SLC38A12, DENND5A, PARD3, SAMD11, PIGL, EFCAB14, AQP1, RNASE7, RGCC, SLC17A4, HCLS1, PATJ, METRNL, RB1, KIF13B, ATPAF2, MRPL45, EVL, FOXK1, VKORC1L1, CEL, NINJ1, KIF26A, ARID3A, STX3, IL33R, FTL, STIM1, PRG3, LPCAT3, ALCAM, B4GALT5, LGR5, TFR2, ZNRF1, DEDD2, ADCY9, POU2F1, DAPK2, DICER1, SAFB2, DOCK1, HDAC4, RPS6KA2, DLC1, SLC7A1, IRGC, DNAH17, IFRD1, SLC25A33, FADD, CLC, HK2, CFAP45

Column: 13148_2019_714_MOESM4_ESM.xlsx-SuppTableS6_Eos-Unnamed_3
Caption: The strongest associations were observed for eosinophil counts with **4**  Tables S5–S8. DMPs significant from severity analysis to follow up on results in Additional file 3: Table S4. (XLSX 120 kb)
Genes (173): DENND5A, MND1, CCDC126, UTP4, MRPL45, SAFB2, TOMM34, STX3, TIGD2, TRERF1, CLK3, B4GALT5, PHLDB1, CFAP45, FAM135B, RPS6KA2, SIGLEC8, SMPD3, HDAC4, PTGDR2, HCLS1, FER, MFSD6, SLC38A12, PLGRKT, LRPAP1, MACROD1, CAMSAP1, NR0B2, RNASE7, LPCAT4, LGR5, LPCAT3, MCM2, PATJ, PHGR1, OSBPL6, FAM20B, EPS15, MYO10, SAMD11, DEDD2, RNF122, IBA57, FUCA1, ZNRF1, CYP1A1, HEG1, VKORC1L1, PIGL, SEC16B, EVL, POU2F1, KSR1, GCNT2, IRGC, DLC1, FAM53B, SLC17A4, PARD3, NCK1, GDF5, AGXT, SLC8B1, MDN1, PIM3, RGCC, NISCH, C11orf42, MIDN, BATF2, TTC7A, NPL, ATL3, DAP, NHLRC4, KIAA1549L, MAN1C1, PARP16, DNAH17, LRRK1, ARID3A, SLC7A1, AK2, CCDC127, GPR176, CEL, ASAP1, EPX, NOTCH1, FADD, CRYL1, FOXK1, ALCAM, IL33R, DAPK2, PRG2, UBE2QL1, CLC, TMOD3, PIK3CB, HK2, TTC7B, LMAN2, SIK2, TRIB1, SLC25A33, MAML2, DOCK1, TLDC2, DICER1, TFR2, TNN, OCSTAMP, RBL2, STIM1, KAT6B, DENND3, ZFPM1, KIF26A, MAFK, MED27, F2R, MCU, ZBTB7B, C6orf132, RNF217, IFRD1, SSH2, CEBPE, HAL, MIPEP, ZNF862, REXO2, NGFR, RB1, SLC39A4, HEXA, PRG3, METRNL, SUSD6, EHBP1L1, NINJ1, LPCAT2, SNX29, SYNJ2, TBC1D16, NOLC1, RAB11FIP4, ATPAF2, GID4, S100A6, AREL1, DFFB, EFCAB14, ZNF48, NTAN1, TFF1, KIF13B, ASCC1, FTL, B4GALT7, NDUFA11, PHF13, ADCY9, ZZEF1, AQP1, PRKCH, MORN1, RHOBTB2, GPR68, DPPA3, NCAM2

Column: 13148_2019_714_MOESM4_ESM.xlsx-SuppTableS7_Easi-Unnamed_3
Caption: The strongest associations were observed for eosinophil counts with **4**  Tables S5–S8. DMPs significant from severity analysis to follow up on results in Additional file 3: Table S4. (XLSX 120 kb)
Genes (135): PLGRKT, KSR1, PIM3, RBL2, DAPK2, PRG3, IFRD1, SLC7A1, DEDD2, MIPEP, UTP4, CRYL1, EFCAB14, NCK1, NR0B2, PRKCH, LPCAT2, RAB11FIP4, LPCAT3, DFFB, CYP1A1, DOCK1, AK2, B4GALT7, SLC17A4, MND1, MFSD6, C6orf132, PRG2, S100A6, HDAC4, ZFPM1, ZNF48, TNN, ATPAF2, B4GALT5, UBE2QL1, SEC16B, GDF5, CAMSAP1, HAL, TMOD3, MED27, HK2, SLC8B1, SAFB2, DNAH17, GCNT2, SNX29, NISCH, CCDC127, EVL, NDUFA11, ARID3A, NOLC1, HEXA, CEBPE, FER, CLC, HEG1, SLC39A4, NGFR, TRERF1, RNF122, TTC7B, ATL3, SIK2, EPS15, NHLRC4, TFF1, REXO2, PTGDR2, SMPD3, MIDN, IL33R, RGCC, SSH2, LMAN2, AREL1, RPS6KA2, ALCAM, EPX, DAP, NINJ1, AQP1, PARD3, MRPL45, CEL, PHLDB1, CLK3, MAFK, POU2F1, FTL, LRPAP1, STX3, VKORC1L1, STIM1, FADD, RHOBTB2, TFR2, GPR176, METRNL, KAT6B, NCAM2, PIK3CB, PHGR1, FUCA1, FAM135B, IRGC, DICER1, DENND5A, ASAP1, PATJ, RNASE7, BATF2, PIGL, TOMM34, ZNF862, TTC7A, CFAP45, ADCY9, SLC38A12, FAM20B, HCLS1, SAMD11, SYNJ2, LRRK1, IL19, ASCC1, ZNRF1, KIF13B, PHF13, TLDC2, MCM2, SIGLEC8

Column: 13148_2019_714_MOESM4_ESM.xlsx-SuppTableS8_RL-Unnamed_3
Caption: The strongest associations were observed for eosinophil counts with **4**  Tables S5–S8. DMPs significant from severity analysis to follow up on results in Additional file 3: Table S4. (XLSX 120 kb)
Genes (110): UBE2QL1, IRGC, NCAM2, TTC7A, TRERF1, FADD, IL19, SAMD11, EPS15, NISCH, B4GALT5, PHF13, DICER1, LPCAT3, HCLS1, TLDC2, DFFB, DOCK1, LMAN2, CLK3, SNX29, HDAC4, KIF13B, NGFR, SAFB2, KAT6B, PLGRKT, CEL, NCK1, NHLRC4, MCM2, SYNJ2, BATF2, IL33R, PRKCH, AQP1, MED27, HK2, VKORC1L1, FAM135B, SLC7A1, EVL, NOTCH1, EFCAB14, AREL1, FER, ATL3, ZFPM1, NR0B2, DAPK2, NOLC1, DEDD2, MFSD6, SSH2, ATPAF2, METRNL, RGCC, DENND5A, REXO2, RHOBTB2, RNASE7, MND1, CEBPE, GPR176, LPCAT2, HEXA, C6orf132, SLC8B1, ZNF862, SIK2, DAP, NINJ1, SLC17A4, CLC, PRG3, HEG1, GDF5, ADCY9, FOXK1, SLC39A4, B4GALT7, CRYL1, TFF1, PARD3, PRG2, ASCC1, SUSD6, EPX, RAB11FIP4, DNAH17, TNN, POU2F1, TFR2, MRPL45, MIDN, PATJ, RNF122, FUCA1, PHGR1, KSR1, FTL, CFAP45, TTC7B, HAL, MAFK, PTGDR2, UTP4, SLC38A12, SMPD3, ARID3A
